Source: Rummagene, which extracts columns of genes from supplementary tables. Genes are given as human symbols even where the study used another organism, and not in the table's order.

Genes (11): HDAC11 HDAC10 HDAC6 HDAC3 HDAC5 HDAC8 HDAC7 HDAC2 HDAC9 HDAC1 HDAC4
Column: ECAM2013-514908.nxml--HDACs
Caption: HDAC enzymes. BMX was 4963.6 times weaker in inhibiting HDAC3 enzyme activity than TSA (**Table 1**)  The inhibition assay of HDACs activities by NBM-T-L-BMX-OS01 (BMX) and trichostatin A (TSA)NBM-T-L-BMX-OS01 (BMX)HDAC1HDAC2HDAC3HDAC4HDAC5HDAC6HDAC7HDAC8HDAC9HDAC10HDAC11

Paper: PMC3625590
